Paper: PMC12278367
Source: Rummagene, which extracts columns of genes from supplementary tables. Genes are given as human symbols even where the study used another organism, and not in the table's order.

Column: LC-025-D5LC00300H-s001.pdf-11-PLXND1
Genes (11): B2M, CDH5, PECAM1, KLF4, VEGFA, BRD4, BAK1, ICAM1, CDKN1B, KLF2, KLF6
